Paper: PMC8427129 (part 1 of 2)
Source: Rummagene, which extracts columns of genes from supplementary tables. Genes are given as human symbols even where the study used another organism, and not in the table's order.

Column: FEB2-595-2350-s006.xlsx-KEGG_0vs24-gene
Caption: demand for protein folding [70]. The enrichment results are listed in Tables S2 and **S3**  Table S3. Enrichment analysis of differentially expressed proteins  Click here for additional data file
Genes (26): ACSS2, ACTN3, AGXT, AKR1C1, ALDH1L1, ALDH6A1, ALDOC, ARG1, ASGR1, C3, CDC6, COA4, DPYD, FABP1, HAL, JAG1, MPI, NCOA4, OTUD5, PDK1, PFKFB4, SERPINE1, SLC38A3, TF, TST, VIM

Column: FEB2-595-2350-s004.xlsx-DEG_24vs48-genes
Caption: the same contrasts. At 72 hpi, we identified 3464 DEGs and 883 DEPs (Table **S1**)  Table S1. Differentially expressed genes and proteins  Click here for additional data file
Genes (860): A2M, AAGAB, AATF, ABAT, ABCA2, ABCC6, ABCE1, ABCF1, ABCF2, ACACB, ACAD10, ACAD11, ACADSB, ACSL3, ACSM2A, ACSM2B, ACSM3, ACSS2, ACSS3, ACTB, ACTG1, ACTN1, ACTN3, ACTR1A, ACTR3, ACY1, ADH6, ADRM1, ADSL, AFP, AGPS, AGT, AGTR1, AGXT, AGXT2, AHSA1, AHSG, AIG1, AK4, AKIRIN1, AKR1C1, ALB, ALDH1A1, ALDH4A1, ALDH6A1, ALDOC, ALYREF, AMD1, AMOTL2, ANAPC7, ANG, ANKRD1, ANKRD52, ANKZF1, ANPEP, ANXA1, ANXA2, ANXA3, ANXA5, AP2M1, APOA1, APOA2, APOC1, APOC3, APOH, APOM, ARF3, ARG1, ARG2, ARHGDIA, ARHGEF10L, ARLN, ARPC1B, ARPC2, ARPC4, ASF1A, ASGR1, ASL, ASS1, ATAD3A, ATAD3B, ATIC, ATP1B3, ATP2A2, ATP5F1B, ATP6V1E1, ATRN, AURKA, BAMBI, BAZ1A, BCAM, BCKDHA, BCL2L1, BCLAF1, BHLHE40, BLMH, BMF, BNIP3, BNIP3L, BOP1, BPHL, BRIX1, BRMS1, BZW1, BZW2, C1QBP, C1RL, C1orf115, C2, C3, C4A, C4B, C5, C8A, C8B, CACYBP, CALCOCO1, CALM1, CALM3, CALR, CAP1, CAPN12, CAPN2, CAPNS1, CAPRIN1, CAPZB, CAT, CAVIN1, CBS, CCDC183, CCDC86, CCL20, CCN1, CCN2, CCNA2, CCNB1, CCNG2, CCNL2, CCT2, CCT3, CCT4, CCT5, CCT6A, CCT7, CCT8, CD24, CD46, CDC20, CDC25A, CDC6, CDH1, CDK18, CDKN2B, CEACAM1, CEMIP2, CENPE, CEP250, CEP55, CFB, CFH, CFI, CFL1, CHD2, CHST3, CIDEB, CITED2, CLCN6, CLDN1, CLIC1, CLK2, CLSPN, CLSTN3, CLTA, CLTC, CNN2, CNN3, COL11A1, COL14A1, COL27A1, COPS3, COQ10A, CORO1C, COTL1, COX5A, CP, CPD, CPS1, CPT1A, CPVL, CRAT, CRELD1, CSE1L, CSF3R, CTNND1, CTPS1, CTSF, CUL3, CUL7, CXCL5, CXCL8, CYB5R3, CYCS, CYP1A1, CYP3A5, CYP4F12, CYP4F3, DAP3, DBN1, DCAF13, DDIT4, DDX1, DDX17, DDX18, DDX21, DDX24, DDX27, DDX3X, DDX46, DDX5, DDX52, DDX56, DHCR7, DHX15, DHX9, DKC1, DKK1, DLK1, DNAJA1, DNAJB11, DNAJC2, DNAJC7, DNHD1, DNTTIP2, DPP3, DPYD, DRAM1, DSTN, DUSP5, DUSP6, DYNC1H1, DYNC1LI1, EBNA1BP2, EBP, ECH1, ECHDC2, EEF1A1, EEF1G, EFNA1, EFTUD2, EHHADH, EIF2B3, EIF2S1, EIF2S2, EIF3B, EIF3C, EIF3I, EIF3J, EIF4A1, EIF4A2, EIF4B, EIF4G1, EIF4G2, EIF5A, EIF5B, ELAC2, ELOVL6, ENAH, ENO1, EPHA2, EPHX2, EPO, ERBB2, ERBB3, ERLIN1, ERVK3-1, ESPN, ESYT1, ETF1, EZR, F10, F2, F5, FABP1, FABP5, FADS1, FADS2, FAM114A1, FAM13A, FAM162A, FARSB, FAXDC2, FBLN1, FBXO17, FDPS, FEN1, FGA, FGFRL1, FGG, FGL1, FKBP10, FKBP4, FLAD1, FLNA, FN1, FST, FTCD, FTSJ3, FUBP1, FUCA2, FURIN, FUS, GAA, GAPDH, GATAD2A, GATM, GBP2, GC, GJA1, GJB1, GK, GLA, GLRX3, GLUD1, GLUL, GNL2, GNL3L, GOLGA8A, GOT1, GPATCH4, GPC3, GPX1, GPX2, GPX3, GRWD1, GSDMB, GSN, GSPT1, GSTA1, GSTK1, GSTO1, GSTP1, GTPBP4, GTSF1, H1-0, H1-2, H3-3B, H6PD, HAL, HAVCR1, HCN3, HDAC2, HDAC5, HDAC6, HEG1, HERPUD1, HIF1A, HIGD1A, HJV, HMGCL, HMGCS1, HNF4A, HNRNPAB, HNRNPD, HNRNPDL, HNRNPH1, HNRNPK, HNRNPM, HNRNPU, HP, HPN, HSD17B7, HSP90AA1, HSP90AB1, HSP90B1, HSPA4, HSPA8, HSPA9, HSPD1, HSPE1, HSPH1, IARS1, ID1, ID3, IDE, IGF2, IGF2BP1, IGSF1, ILF2, INHBE, INSIG1, INSIG2, IPO4, ITGA1, ITGAV, ITIH1, ITIH2, ITIH3, ITM2B, JAG1, JPT1, KANK1, KANK4, KARS1, KDELR2, KHDRBS1, KIAA0319L, KIF23, KLB, KNG1, KPNA2, KPNB1, KRT18, KRT19, KRT8, LAMB2, LAP3, LASP1, LDHA, LENG8, LETM1, LETMD1, LGALS3, LGSN, LIF, LIPA, LIPC, LRP1, LRP11, LRRC3, LRRC59, LSS, LTV1, LYAR, LYZ, MAF, MAGED2, MAK16, MAN1A1, MAP1A, MAP4K4, MAPRE1, MARS1, MAT1A, MAT2A, MBL2, MCC, MCM10, MCM7, ME1, MEP1A, METAP2, MGAT5, MGLL, MICAL2, MLLT11, MLXIPL, MMP11, MPI, MRFAP1, MRPL3, MRPS23, MRTO4, MSMO1, MST1, MTA2, MTTP, MTUS1, MXD4, MYBBP1A, MYBL2, MYH9, MYL12A, MYL12B, MYL6, MYO1B, MYOF, MYORG, NAA15, NAA50, NARS1, NBR1, NCAPG, NDRG1, NDUFB9, NDUFV1, NDUFV2, NES, NFE2L2, NGRN, NID1, NIFK, NIPSNAP1, NME1, NME2, NMT1, NOC2L, NOL11, NOLC1, NOP14, NOP16, NOP2, NOP56, NOP58, NPM1, NQO1, NR2F1, NSFL1C, NSUN2, NTS, NUCLEOLIN, NUDC, NUP188, NUP210, NUP50, NUTF2, OBSL1, ODC1, OGT, OLFML3, ONECUT1, OS9, P3H2, P4HA1, PA2G4, PAH, PAK1IP1, PAN2, PANX2, PBXIP1, PCK2, PCSK6, PCSK9, PDCD11, PDCD4, PDK1, PDK3, PDXDC1, PDZK1, PEA15, PECR, PEG10, PFKFB4, PFKL, PFKM, PFN1, PGD, PGK1, PGM1, PHB1, PHKA2, PHPT1, PHYH, PIGZ, PITPNB, PKLR, PLAC8, PLCXD1, PLEKHA2, PLG, PLOD1, PLOD2, PLXNB1, PNCK, PNISR, PNO1, PNPLA3, PNPT1, POFUT4, POLR1A, POLR2B, PON1, PPARA, PPFIA4, PPM1G, PPP1R3C, PPP2CA, PPP6R2, PRAP1, PRDX1, PRELID1, PRKAB2, PRLR, PRMT1, PRMT5, PROC, PROM1, PROS1, PRPF19, PRPF8, PRSS23, PSMA1, PSMA4, PSMA5, PSMA6, PSMA7, PSMB2, PSMB3, PSMB5, PSMB6, PSMB7, PSMC1, PSMC2, PSMC3, PSMC4, PSMC5, PSMC6, PSMD1, PSMD11, PSMD12, PSMD13, PSMD14, PSMD2, PSMD3, PSMD4, PSMD7, PSMD8, PSME3, PSME4, PTMS, PTPRF, PTPRH, PYGB, PYGL, QPRT, RAB11FIP4, RAB5C, RAB5IF, RAC1, RAN, RANBP1, RANGAP1, RASA4, RBL2, RBMX, RBP4, RCC1, RELN, RFWD3, RGS2, RND3, RNF213, RPL10, RPL13A, RPL15, RPL17, RPL22, RPL23, RPL28, RPL29, RPL3, RPL37, RPL9, RPS26, RPS27, RPS3, RPS6, RRM2, RRP12, RRP15, RRP36, RTCB, RUVBL1, S100A10, S100A11, S100P, SAT1, SATB1, SCD, SDC2, SEL1L3, SELENOP, SEMA4G, SENP3, SERBP1, SERINC2, SERPINA1, SERPINA4, SERPINA6, SERPINC1, SERPIND1, SERPINE1, SERPINF1, SERPINF2, SERPING1, SET, SETD5, SF1, SF3A1, SF3A3, SF3B4, SFPQ, SH3BGRL3, SH3BP2, SLBP, SLC13A5, SLC16A3, SLC17A9, SLC22A7, SLC22A9, SLC25A42, SLC29A4, SLC38A3, SLC38A4, SLC39A5, SLC43A1, SLC44A1, SLC50A1, SLC5A6, SLC6A4, SLC6A8, SLC7A2, SLC7A5, SLCO1A2, SLCO1B3, SLCO2B1, SLCO4C1, SMAD6, SMARCA5, SMOC1, SNRPD1, SOAT2, SOD1, SORL1, SPAG4, SPATS2L, SPRY2, SPRY4, SPTAN1, SPTBN1, SPTLC3, SQLE, SQSTM1, SREBF2, SRM, SRRM2, SRSF1, SRSF5, SRXN1, SSB, SSBP1, ST3GAL1, ST6GAL1, STAT2, STC2, STIP1, STRAP, STT3B, STX3, SUB1, SULT1C2, SULT2A1, SUPT16H, SUPT6H, SYNCRIP, TACC1, TACC3, TAGLN2, TAX1BP1, TAX1BP3, TBC1D5, TCEA3, TCP1, TDP2, TF, TFR2, TGFBI, TGFBR2, THBS1, THBS4, TIMM10, TIMM23, TJP2, TLN1, TM4SF4, TM7SF2, TMC6, TMCC1, TMEM141, TMEM176B, TMEM245, TMEM37, TMEM94, TMT1A, TMX2, TNFRSF12A, TNFRSF21, TNPO1, TNS1, TOMM34, TOMM40, TOMM5, TOP1, TP53INP2, TPI1, TPM2, TPM3, TPM4, TPT1, TPX2, TRIM28, TRMT6, TSPAN14, TSPAN7, TSR1, TUBA1B, TUBA1C, TUBB, TUBB3, TUBB4B, TUBB6, TUBG1, TXNIP, TXNRD1, UBA2, UBB, UBE2S, UBQLN1, UCHL1, UFD1, UGT2B4, URB2, USB1, USP14, USP39, UTP11, UTP20, UTP4, VARS1, VASP, VCAN, VCL, VCP, VDAC1, VDAC3, VEGFA, VIM, VWCE, WARS1, WDR1, WDR43, WDR62, WDR77, WFS1, WSB1, XPO5, XRCC5, XRCC6, YBX1, YWHAB, YWHAE, YWHAQ, YWHAZ, ZC3H15, ZDHHC5, ZHX2, ZKSCAN1, ZMPSTE24, ZMYM3, ZNF395, ZYX

Column: FEB2-595-2350-s004.xlsx-DEG_24vs48-symbol; FEB2-595-2350-s004.xlsx-DEG_24vs48-hgnc_id
Caption: the same contrasts. At 72 hpi, we identified 3464 DEGs and 883 DEPs (Table **S1**)  Table S1. Differentially expressed genes and proteins  Click here for additional data file
Genes (863): A2M, AAGAB, AATF, ABAT, ABCA2, ABCC6, ABCE1, ABCF1, ABCF2, ACACB, ACAD10, ACAD11, ACADSB, ACSL3, ACSM2A, ACSM2B, ACSM3, ACSS2, ACSS3, ACTB, ACTG1, ACTN1, ACTN3, ACTR1A, ACTR3, ACY1, ADH6, ADRM1, ADSL, AFP, AGPS, AGT, AGTR1, AGXT, AGXT2, AHSA1, AHSG, AIG1, AK4, AKIRIN1, AKR1C1, ALB, ALDH1A1, ALDH4A1, ALDH6A1, ALDOC, ALYREF, AMD1, AMOTL2, ANAPC7, ANG, ANKRD1, ANKRD52, ANKZF1, ANPEP, ANXA1, ANXA2, ANXA3, ANXA5, AP2M1, APOA1, APOA2, APOC1, APOC3, APOH, APOM, ARF3, ARG1, ARG2, ARHGDIA, ARHGEF10L, ARLN, ARPC1B, ARPC2, ARPC4, ASF1A, ASGR1, ASL, ASS1, ATAD3A, ATAD3B, ATIC, ATP1B3, ATP2A2, ATP5F1B, ATP6V1E1, ATRN, AURKA, BAMBI, BAZ1A, BCAM, BCKDHA, BCL2L1, BCLAF1, BHLHE40, BLMH, BMF, BNIP3, BNIP3L, BOP1, BPHL, BRIX1, BRMS1, BZW1, BZW2, C1QBP, C1RL, C1orf115, C2, C3, C4A, C4B, C5, C8A, C8B, CACYBP, CALCOCO1, CALM1, CALM3, CALR, CAP1, CAPN12, CAPN2, CAPNS1, CAPRIN1, CAPZB, CAT, CAVIN1, CBS, CCDC183, CCDC86, CCL20, CCN1, CCN2, CCNA2, CCNB1, CCNG2, CCNL2, CCT2, CCT3, CCT4, CCT5, CCT6A, CCT7, CCT8, CD24, CD46, CDC20, CDC25A, CDC6, CDH1, CDK18, CDKN2B, CEACAM1, CEMIP2, CENPE, CEP250, CEP55, CFB, CFH, CFI, CFL1, CHD2, CHST3, CIDEB, CITED2, CLCN6, CLDN1, CLIC1, CLK2, CLSPN, CLSTN3, CLTA, CLTC, CNN2, CNN3, COL11A1, COL14A1, COL27A1, COPS3, COQ10A, CORO1C, COTL1, COX5A, CP, CPD, CPS1, CPT1A, CPVL, CRAT, CRELD1, CSE1L, CSF3R, CTNND1, CTPS1, CTSF, CUL3, CUL7, CXCL5, CXCL8, CYB5R3, CYCS, CYP1A1, CYP3A5, CYP4F12, CYP4F3, DAP3, DBN1, DCAF13, DDIT4, DDX1, DDX17, DDX18, DDX21, DDX24, DDX27, DDX3X, DDX46, DDX5, DDX52, DDX56, DHCR7, DHX15, DHX9, DKC1, DKK1, DLK1, DNAJA1, DNAJB11, DNAJC2, DNAJC7, DNHD1, DNTTIP2, DPP3, DPYD, DRAM1, DSTN, DUSP5, DUSP6, DYNC1H1, DYNC1LI1, EBNA1BP2, EBP, ECH1, ECHDC2, EEF1A1, EEF1G, EFNA1, EFTUD2, EHHADH, EIF2B3, EIF2S1, EIF2S2, EIF3B, EIF3C, EIF3I, EIF3J, EIF4A1, EIF4A2, EIF4B, EIF4G1, EIF4G2, EIF5A, EIF5B, ELAC2, ELOVL6, ENAH, ENO1, EPHA2, EPHX2, EPO, ERBB2, ERBB3, ERLIN1, ERVK3-1, ESPN, ESYT1, ETF1, EZR, F10, F2, F5, FABP1, FABP5, FADS1, FADS2, FAM114A1, FAM13A, FAM162A, FARSB, FAXDC2, FBLN1, FBXO17, FDPS, FEN1, FGA, FGFRL1, FGG, FGL1, FKBP10, FKBP4, FLAD1, FLNA, FN1, FST, FTCD, FTSJ3, FUBP1, FUCA2, FURIN, FUS, GAA, GAPDH, GATAD2A, GATM, GBP2, GC, GGT1, GJA1, GJB1, GK, GLA, GLRX3, GLUD1, GLUL, GNL2, GNL3L, GOLGA8A, GOT1, GPATCH4, GPC3, GPX1, GPX2, GPX3, GRWD1, GSDMB, GSN, GSPT1, GSTA1, GSTK1, GSTO1, GSTP1, GTPBP4, GTSF1, H1-0, H1-2, H3-3B, H6PD, HAL, HAVCR1, HCN3, HDAC2, HDAC5, HDAC6, HEG1, HERPUD1, HIF1A, HIGD1A, HJV, HMGCL, HMGCS1, HNF4A, HNRNPAB, HNRNPD, HNRNPDL, HNRNPH1, HNRNPK, HNRNPM, HNRNPU, HP, HPN, HSD17B7, HSP90AA1, HSP90AB1, HSP90B1, HSPA4, HSPA8, HSPA9, HSPD1, HSPE1, HSPH1, IARS1, ID1, ID3, IDE, IGF2, IGF2BP1, IGSF1, ILF2, INHBE, INSIG1, INSIG2, IPO4, ITGA1, ITGAV, ITIH1, ITIH2, ITIH3, ITM2B, JAG1, JPT1, KANK1, KANK4, KARS1, KDELR2, KHDRBS1, KIAA0319L, KIF23, KLB, KNG1, KPNA2, KPNB1, KRT18, KRT19, KRT8, LAMB2, LAP3, LASP1, LDHA, LENG8, LETM1, LETMD1, LGALS3, LGSN, LIF, LIPA, LIPC, LRP1, LRP11, LRRC3, LRRC59, LSS, LTV1, LYAR, LYZ, MAF, MAGED2, MAK16, MAN1A1, MAP1A, MAP4K4, MAPRE1, MARS1, MAT1A, MAT2A, MBL2, MCC, MCM10, MCM7, ME1, MEP1A, METAP2, MGAT5, MGLL, MICAL2, MLLT11, MLXIPL, MMP11, MPI, MRFAP1, MRPL3, MRPS23, MRTO4, MSMO1, MST1, MT-ND1, MT-ND2, MTA2, MTTP, MTUS1, MXD4, MYBBP1A, MYBL2, MYH9, MYL12A, MYL12B, MYL6, MYO1B, MYOF, MYORG, NAA15, NAA50, NARS1, NBR1, NCAPG, NDRG1, NDUFB9, NDUFV1, NDUFV2, NES, NFE2L2, NGRN, NID1, NIFK, NIPSNAP1, NME1, NME2, NMT1, NOC2L, NOL11, NOLC1, NOP14, NOP16, NOP2, NOP56, NOP58, NPM1, NQO1, NR2F1, NSFL1C, NSUN2, NTS, NUCLEOLIN, NUDC, NUP188, NUP210, NUP50, NUTF2, OBSL1, ODC1, OGT, OLFML3, ONECUT1, OS9, P3H2, P4HA1, PA2G4, PAH, PAK1IP1, PAN2, PANX2, PBXIP1, PCK2, PCSK6, PCSK9, PDCD11, PDCD4, PDK1, PDK3, PDXDC1, PDZK1, PEA15, PECR, PEG10, PFKFB4, PFKL, PFKM, PFN1, PGD, PGK1, PGM1, PHB1, PHKA2, PHPT1, PHYH, PIGZ, PITPNB, PKLR, PLAC8, PLCXD1, PLEKHA2, PLG, PLOD1, PLOD2, PLXNB1, PNCK, PNISR, PNO1, PNPLA3, PNPT1, POFUT4, POLR1A, POLR2B, PON1, PPARA, PPFIA4, PPM1G, PPP1R3C, PPP2CA, PPP6R2, PRAP1, PRDX1, PRELID1, PRKAB2, PRLR, PRMT1, PRMT5, PROC, PROM1, PROS1, PRPF19, PRPF8, PRSS23, PSMA1, PSMA4, PSMA5, PSMA6, PSMA7, PSMB2, PSMB3, PSMB5, PSMB6, PSMB7, PSMC1, PSMC2, PSMC3, PSMC4, PSMC5, PSMC6, PSMD1, PSMD11, PSMD12, PSMD13, PSMD14, PSMD2, PSMD3, PSMD4, PSMD7, PSMD8, PSME3, PSME4, PTMS, PTPRF, PTPRH, PYGB, PYGL, QPRT, RAB11FIP4, RAB5C, RAB5IF, RAC1, RAN, RANBP1, RANGAP1, RASA4, RBL2, RBMX, RBP4, RCC1, RELN, RFWD3, RGS2, RND3, RNF213, RPL10, RPL13A, RPL15, RPL17, RPL22, RPL23, RPL28, RPL29, RPL3, RPL37, RPL9, RPS26, RPS27, RPS3, RPS6, RRM2, RRP12, RRP15, RRP36, RTCB, RUVBL1, S100A10, S100A11, S100P, SAT1, SATB1, SCD, SDC2, SEL1L3, SELENOP, SEMA4G, SENP3, SERBP1, SERINC2, SERPINA1, SERPINA4, SERPINA6, SERPINC1, SERPIND1, SERPINE1, SERPINF1, SERPINF2, SERPING1, SET, SETD5, SF1, SF3A1, SF3A3, SF3B4, SFPQ, SH3BGRL3, SH3BP2, SLBP, SLC13A5, SLC16A3, SLC17A9, SLC22A7, SLC22A9, SLC25A42, SLC29A4, SLC38A3, SLC38A4, SLC39A5, SLC43A1, SLC44A1, SLC50A1, SLC5A6, SLC6A4, SLC6A8, SLC7A2, SLC7A5, SLCO1A2, SLCO1B3, SLCO2B1, SLCO4C1, SMAD6, SMARCA5, SMOC1, SNRPD1, SOAT2, SOD1, SORL1, SPAG4, SPATS2L, SPRY2, SPRY4, SPTAN1, SPTBN1, SPTLC3, SQLE, SQSTM1, SREBF2, SRM, SRRM2, SRSF1, SRSF5, SRXN1, SSB, SSBP1, ST3GAL1, ST6GAL1, STAT2, STC2, STIP1, STRAP, STT3B, STX3, SUB1, SULT1C2, SULT2A1, SUPT16H, SUPT6H, SYNCRIP, TACC1, TACC3, TAGLN2, TAX1BP1, TAX1BP3, TBC1D5, TCEA3, TCP1, TDP2, TF, TFR2, TGFBI, TGFBR2, THBS1, THBS4, TIMM10, TIMM23, TJP2, TLN1, TM4SF4, TM7SF2, TMC6, TMCC1, TMEM141, TMEM176B, TMEM245, TMEM37, TMEM94, TMT1A, TMX2, TNFRSF12A, TNFRSF21, TNPO1, TNS1, TOMM34, TOMM40, TOMM5, TOP1, TP53INP2, TPI1, TPM2, TPM3, TPM4, TPT1, TPX2, TRIM28, TRMT6, TSPAN14, TSPAN7, TSR1, TUBA1B, TUBA1C, TUBB, TUBB3, TUBB4B, TUBB6, TUBG1, TXNIP, TXNRD1, UBA2, UBB, UBE2S, UBQLN1, UCHL1, UFD1, UGT2B4, URB2, USB1, USP14, USP39, UTP11, UTP20, UTP4, VARS1, VASP, VCAN, VCL, VCP, VDAC1, VDAC3, VEGFA, VIM, VWCE, WARS1, WDR1, WDR43, WDR62, WDR77, WFS1, WSB1, XPO5, XRCC5, XRCC6, YBX1, YWHAB, YWHAE, YWHAQ, YWHAZ, ZC3H15, ZDHHC5, ZHX2, ZKSCAN1, ZMPSTE24, ZMYM3, ZNF395, ZYX

Column: FEB2-595-2350-s004.xlsx-DEG_48vs72-genes
Caption: the same contrasts. At 72 hpi, we identified 3464 DEGs and 883 DEPs (Table **S1**)  Table S1. Differentially expressed genes and proteins  Click here for additional data file
Genes (1013): AAMP, ABCA5, ABCB8, ABCC2, ABHD14A-ACY1, ABL1, ABLIM3, ACACA, ACAD11, ACAP3, ACIN1, ACOT7, ACSL1, ACSL3, ACSM2B, ACSM3, ACSS2, ACSS3, ACTB, ACTG1, ACTN1, ACTN4, ADGRD1, ADI1, ADISSP, ADRM1, AFF4, AFP, AGFG2, AGMAT, AGPAT2, AGRN, AGTR1, AKAP9, AKR1C1, AKR1C2, ALB, ALCAM, ALDH16A1, ALDH1L2, ALDOA, ALPK3, ALYREF, ANAPC11, ANG, ANKRD11, ANKRD13D, AOX1, AP1B1, AP1M1, AP2A1, AP2M1, AP2S1, APOH, APRT, ARFGAP3, ARFGEF1, ARFGEF3, ARHGDIA, ARHGEF1, ARHGEF10L, ARHGEF18, ARID3A, ARL6IP4, ARMC6, ARPC1B, ARPC4, ARRDC3, ASL, ASNS, ASPNAT, ATAD3A, ATAD3B, ATF3, ATM, ATP13A1, ATP5F1D, ATP5F1E, ATP5MC1, ATP5ME, ATP5MF, ATP5MF-PTCD1, ATP5MG, ATP5MK, ATP6V1F, AURKAIP1, AURKB, B3GAT3, BAX, BCAR1, BCAT2, BCL2L12, BCL9L, BCR, BEX3, BHLHE40, BIN1, BIRC5, BLTP1, BMF, BOLA2B, BOP1, BORCS8, BRAT1, BRMS1, BSG, BTAF1, BTBD2, C12orf57, C19orf53, C2, C3, C4A, C4B, C5, C8A, C8B, CACTIN, CALM3, CALR, CAPN1, CAPN15, CASKIN2, CAVIN1, CBS, CBX2, CCAR2, CCDC12, CCDC124, CCDC167, CCDC186, CCDC86, CCL20, CCNB1IP1, CCNF, CCNG1, CCNI, CCNL1, CCPG1, CD151, CD320, CD46, CD7, CDC34, CDC37, CDC42EP1, CDC42EP4, CDCA5, CDH1, CDT1, CEACAM1, CEBPA, CEBPG, CENPB, CENPM, CENPX, CFB, CFH, CFHR1, CFI, CFL1, CGN, CHAF1A, CHCHD2, CHERP, CHID1, CHLSN, CHMP1A, CHPF, CHST13, CHTF18, CITED2, CKB, CLCN3, CLDN12, CLIP1, CLIP2, CLN6, CLPTM1, CLUH, CNN2, CNOT12, CNP, COASY, COG6, COL11A1, COL26A1, COL27A1, COMMD4, COPA, COPE, COQ8A, CORO1B, COTL1, COX6B1, CP, CPD, CPSF1, CPT1A, CREB5, CRELD2, CSK, CSNK1G2, CST3, CTBP1, CTH, CTNND1, CXXC5, CYB561A3, CYBA, CYCS, CYP3A5, CYP51A1, DAB2, DAZAP1, DBN1, DCAF10, DDAH2, DDC, DDIT3, DDX11, DDX17, DDX39A, DDX49, DDX54, DENND4A, DENND4C, DGCR2, DHRS7, DHX30, DHX37, DMXL2, DNAJC11, DNAJC5, DNM2, DNMT1, DOT1L, DPH2, DPP3, DPP9, DPYD, DRAM1, DSG2, DST, DTYMK, DUS1L, DUSP16, DUSP5, DUSP9, DVL1, DYNC2I2, DYNLL1, DYNLRB1, E2F1, ECHS1, EDC4, EDEM3, EDF1, EEF1D, EFNA1, EGFL7, EHD1, EHMT2, EIF1, EIF2A, EIF3C, EIF3E, EIF3G, EIF3L, EIF4A2, EIF4B, EIF4G1, EIF5A, ELF3, ELOB, ELOVL6, EMC10, ENPP1, ENTPD5, ENY2, EPHB4, EPN1, ERF, ERRFI1, ESPL1, ETFB, EWSR1, EXOSC5, EZR, F11R, F13B, F5, FABP3, FADS1, FAM13A, FAM151A, FAM174C, FAM234A, FAM47E-STBD1, FANCA, FARSA, FASTK, FASTKD4, FAU, FBRSL1, FBXO2, FBXW5, FCGRT, FEN1, FGA, FGB, FGF19, FGFR3, FGFR4, FGG, FGL1, FIS1, FKBP8, FKTN, FLAD1, FLNA, FLOT2, FLRT3, FMC1-LUC7L2, FN1, FNTA, FOXK2, FOXP4, FSCN1, FST, FURIN, FZR1, GAA, GADD45GIP1, GAK, GALK1, GALNT2, GAMT, GARS1, GATAD2A, GBE1, GC, GCC2, GCHFR, GCLM, GCN1, GCNT3, GET3, GFPT1, GIGYF1, GIPC1, GK, GLYCTK, GLYR1, GNA11, GNB2, GOLGA4, GOLGA5, GOLGB1, GPAA1, GPAM, GPC3, GPC6, GPER1, GPI, GPS1, GPX1, GRK6, GRN, GRWD1, GSTA1, GSTP1, GTF2F1, GTF3C1, GTF3C5, GUK1, H1-10, H1-2, H2AX, H2AZ1, H2BC12, H3-3A, H3-3B, HAVCR1, HCAR3, HCFC1, HDGFL2, HDHD5, HERPUD1, HEXB, HEXIM1, HGS, HIC2, HIRA, HMG20B, HMGA1, HMGCR, HMGCS1, HNF1A, HNRNPA0, HNRNPA1L3, HNRNPM, HOOK1, HP, HPGD, HSD17B10, HSF1, HSPA1A, HSPA1B, HSPB1, HSPBP1, HSPG2, HYAL2, HYOU1, IBTK, ICAM1, ICMT, ID1, ID3, IFI30, IFRD1, IFRD2, IGDCC3, IGFBP1, IL13RA1, IL32, IL6ST, ILF3, IMPDH1, INCENP, INF2, INHBE, INO80E, INSIG1, INSIG2, INTS1, INTS11, IPO4, IRAK1, IRF3, ISOC2, ITIH1, ITIH3, ITM2B, ITM2C, ITPA, ITPR2, JMJD1C, JMJD8, JPT1, JUN, JUP, KHSRP, KIAA0232, KIAA2013, KIF18B, KIF22, KIFC1, KIFC3, KLC2, KLF6, KLHL24, KMT2B, KMT2C, KRT18, KRT19, KRT8, LAMA5, LAMTOR4, LETM1, LETMD1, LGALS3, LGALS8, LGSN, LIG1, LLGL2, LMAN1, LMAN2, LMF2, LMNA, LMNB2, LONP1, LPP, LRBA, LRP3, LRP5, LRPAP1, LRRC61, LRWD1, LSM3, LSM4, LSM7, LUC7L2, LYPLA2, LYZ, LZTS2, MAEA, MAN2A1, MAP1LC3B, MAP2K2, MAP3K11, MAPK1IP1L, MAPK6, MARCKSL1, MAT1A, MAZ, MBD3, MBL2, MCM2, MCM5, MCM7, MCRIP1, MCRIP2, MCRS1, MDH2, MDK, ME1, MEA1, MED15, MED16, MED22, MGAT2, MIA2, MIA3, MIF, MIGA1, MINK1, MKLN1, MLEC, MLST8, MON2, MRPL11, MRPL28, MRPL38, MRPL4, MRPL41, MRPS12, MRPS2, MRPS34, MSMO1, MSRB1, MT2A, MTFP1, MTG2, MTHFD2, MTUS1, MUC15, MYBBP1A, MYBL2, MYCN, MYH9, MYL6, MYO9B, MZT2B, N4BP2, N4BP2L2, NAA38, NAA60, NACC1, NAMPT, NAPRT, NCAPH2, NCLN, NDUFA11, NDUFA13, NDUFA3, NDUFA6, NDUFA7, NDUFB4, NDUFB7, NDUFB8, NDUFC2, NDUFS5, NDUFS6, NDUFS7, NDUFS8, NDUFV1, NELFA, NELFB, NES, NFKBIZ, NHERF1, NHERF2, NHP2, NIBAN2, NINJ1, NME1, NME1-NME2, NME4, NOC2L, NOP14, NOP2, NOSIP, NPC1, NPTX2, NR1D2, NR1H2, NTMT1, NTS, NUBP2, NUDC, NUDT1, NUP62, OAZ1, OGFR, OPTN, OSMR, OST4, OTUB1, P4HA1, P4HB, PACSIN2, PAFAH1B3, PAK4, PAN2, PANK3, PAXX, PC, PCBP1, PCLAF, PCNX3, PDAP1, PDIA4, PDLIM7, PELP1, PEPD, PES1, PFAS, PFKL, PFN1, PGAM1, PGAM5, PGAP6, PHB1, PHKA2, PHPT1, PHRF1, PIEZO1, PIK3C2A, PIKFYVE, PIN1, PITPNM1, PKM, PKMYT1, PKN3, PLCB1, PLEC, PLEKHA1, PLG, PLIN2, PLK1, PLOD2, PLOD3, PLXNA1, PLXND1, PMPCA, PNCK, PNPLA6, POLD1, POLD2, POLE, POLR1A, POLR2E, POLR2F, POLR2J, POLR2L, POLR3H, POLRMT, POP7, PPAN, PPARA, PPARG, PPDPF, PPIB, PPIL2, PPM1F, PPP1CA, PPP1R12C, PPP1R14B, PPP1R16A, PPP1R3C, PPP2R1A, PPP5C, PPP6R1, PQBP1, PRDX2, PRKAB2, PRKCSH, PRMT1, PRMT2IP, PRMT7, PROS1, PRPF19, PRPF31, PRR12, PRRC2A, PSMA7, PSMB3, PSMB6, PSMC3, PSMC4, PTBP1, PTGES2, PTP4A1, PTPA, PTPRH, PTPRM, PUF60, PYGB, PYGL, RAB11B, RAB1B, RAB43, RAB5C, RABL6, RAD23A, RAI1, RALY, RANBP1, RANBP3, RANGAP1, RASSF7, RAVER1, RBM10, RBM14, RBM42, RBP4, RCC1, RCC2, RDH11, RECQL4, REEP6, REPIN1, RERE, REXO1, RFXANK, RHBDD3, RHOT2, RIT1, RNF103, RNF126, RNF19A, RNF40, RNF44, RNH1, RNPS1, ROMO1, RPAP1, RPL18, RPL18A, RPL28, RPL35, RPL36, RPL5, RPL8, RPL9, RPLP1, RPLP2, RPS10, RPS15, RPS19BP1, RPS20, RPS21, RPS28, RPS3A, RPS5, RPS6KB2, RPS9, RPTOR, RRP12, RRS1, RUVBL2, RXRA, S100A10, SAFB, SAMD4B, SAP18, SAPCD2, SARDH, SART1, SAT2, SBF1, SC5D, SCAF1, SCAMP4, SCAND1, SCD, SCRIB, SDC1, SDF2L1, SDF4, SEC24A, SEC61B, SELENOH, SELENOO, SEMA6B, SEPHS1, SEPTIN9, SERF2, SERINC1, SERPINA3, SERPINB1, SERPINC1, SERPIND1, SERPINE1, SERPING1, SERPINH1, SESTD1, SETD1A, SF3A2, SF3B4, SF3B5, SFN, SGK1, SGSM3, SGTA, SH3BP2, SH3GL1, SH3GLB1, SHKBP1, SIPA1L3, SIX5, SKIC3, SLC19A3, SLC20A1, SLC22A9, SLC25A1, SLC25A10, SLC25A11, SLC25A39, SLC25A6, SLC29A4, SLC2A1, SLC2A4RG, SLC35D2, SLC38A10, SLC38A2, SLC4A2, SLC66A2, SLC75A1, SLC7A11, SLC7A2, SLCO1A2, SLCO1B3, SMARCA4, SMARCB1, SMG5, SMN1, SMPD4, SMTN, SNRNP70, SNRPB, SNRPC, SNRPD2, SNX14, SOD1, SORBS1, SPNS1, SPOUT1, SPTAN1, SPTBN2, SQLE, SRM, SRRT, SRSF2, SRXN1, SSNA1, SSR4, ST3GAL2, ST6GAL1, STARD4, STK11, STRN4, STUB1, STX3, SULT1C2, SULT2A1, SYMPK, SYNM, SZRD1, TAB2, TAB3, TACC3, TADA3, TAF15, TAF6, TALDO1, TAOK2, TAX1BP3, TBC1D16, TBC1D9B, TBL3, TCF3, TCOF1, TECR, TF, TFPI, THAP4, THAP7, THOP1, TIMM10, TIMM13, TIMM17B, TIMM8B, TK1, TLE5, TM4SF1, TM9SF1, TMA7, TMC6, TMED1, TMEM109, TMEM132A, TMEM140, TMEM161A, TMEM176A, TMEM176B, TMEM39A, TMEM45B, TMF1, TMSB10, TMUB1, TNFRSF10B, TNKS2, TNPO2, TNRC18, TNS1, TOMM20, TOMM22, TOMM40, TONSL, TOP3B, TP53INP1, TP53INP2, TPM2, TPM3, TPT1, TRABD, TRAF7, TRIB3, TRIM28, TRMT2A, TROAP, TRPM7, TSHZ2, TSPAN4, TSR2, TTC17, TTLL12, TTYH3, TUBB, TUBB2A, TUBB4B, TUBB6, TUBG1, TUFM, TXNIP, TYK2, TYRO3, U2AF2, UBA1, UBC, UBD, UBE2H, UBE2O, UBE2S, UBL5, UBQLN4, UFM1, UGDH, UGT2B4, UHRF1, UPF1, UQCC3, UQCR10, UQCR11, URM1, USP32, USP34, USP5, UTRN, VARS1, VASN, VASP, VLDLR, VPS13C, VWA1, WDR1, WDR18, WDR62, WDR81, WFS1, WIZ, XAB2, XBP1, XPOT, XRN1, YBX1, ZBTB17, ZC3H18, ZC3H7B, ZDBF2, ZDHHC12, ZFAND5, ZGPAT, ZNF33A, ZNF598, ZNF787, ZNF91, ZNG1C, ZNHIT1, ZNRD2, ZYX
